Source: Rummagene, which extracts columns of genes from supplementary tables. Genes are given as human symbols even where the study used another organism, and not in the table's order.

Genes (1967): ARHGEF18 RBL2 PDS5A KDM2B HUS1 RBBP4 EWSR1 GGH IRF2BP2 ZNF644 TERF1 TAP1 UBASH3A DEGS1 TMEM14C CREBRF TRIM56 CCNDBP1 MAP7D3 WASF2 RPS20 XRN2 NUP214 FAM193B PSMA7 SARAF MGAT2 CEBPZ MAPKAPK2 ZNF207 DEF6 TPM1 GAPDH ATG2A RYBP ITGB1 ARPC2 ZFC3H1 CD3D KPNA1 CDKN2AIP KMT2C CNPY3 DDX46 USP24 RAP1A S100A10 HP1BP3 SH2D2A TXK HUWE1 CHMP4A ATP6V1E1 COPS2 MYO9B PPP2CA CIB1 RNASEH2B AIDA RALBP1 DNAJA1 PATL1 RPN1 SERPINE2 PSMC6 CD36 RBM22 EML4 RICTOR ARPC5 PSMB2 CC2D2A HNRNPK SAP18 TBC1D15 MDH2 HSPA8 ITSN2 ACTR10 PYCR2 EPB41 BRD2 CHD1 AIMP1 RPL22 UBR5 SEC61A1 RPL7A SLC43A2 AP2B1 REV1 MAN1A2 SPIDR HSP90AA1 PDCD4 NFKBIA SLAMF7 CSNK1A1L HIVEP1 RPL9 REL AP2A2 CCT5 ELF4 FKBP5 MSN KDM6A RBM33 TANK HELB MPC1 S100A11 BECN1 RPS5 SMARCA5 PHF12 HEATR1 EZH2 GTF3A ZDHHC16 SUB1 ARPC1B CHD7 GNAI2 CIRSR LRRFIP1 EIF1AY UBA6 RAB6A TBL1X HMGB2 SYTL1 RAD21 PSMD12 KIF21B RAB14 DENND4B TSTD1 RPS11 SYK GNB1 OPTN LPIN1 NDFIP1 CHD2 TRA2A HDAC2 SLC25A25 SMPD4 FBXW7 FGD3 CHD3 CCT4 TNFRSF18 SIK3 ZC3H12C PCNT SRSF5 PDCD6IP MIA3 SH3KBP1 UBR4 ZCCHC8 SENP5 ACAP2 UBE2A JAK3 HEXIM1 PARK7 HIVEP2 KIDINS220 TOMM6 HERPUD1 SMC5 TM9SF2 SART3 ZNF318 ETS1 LASP1 SERBP1 SAMHD1 IL16 IL2RG FIP1L1 UIMC1 BRD10 MGAT1 CBX5 UBQLN1 MTMR3 GNB2 LMO4 F13A1 RPL11 TCF7 S100A6 TTF1 CD3E IK LUC7L EPSTI1 USP16 SMG7 BCL2A1 RALA AKAP12 TIMP1 DDX27 EAPP KDM1A CCT6A ZBED6 DHX8 KLF3 ELF2 PRDM1 NBN PCNA SLC4A7 SREK1 MED25 ATF3 FERMT3 UBA52 SDE2 CCNL1 WDR82 CCSAP GBP6 VAPA DNAJB1 ATP6V0E1 RTF1 GGPS1 ETS2 EIF1B PPP1CB RALGAPA1 VTI1B NMT1 KIAA0232 CDC73 LY6H FBXW2 JMY TNFRSF1B SLF1 ADAM19 SMARCC2 ATP11B LEMD3 CRNKL1 MRPL18 FXR1 PPP1R10 NECAP2 CLINT1 YTHDF3 PDLIM2 NDUFA13 MATR3 KAT6A AMD1 ARFGEF1 ZKSCAN1 FUBP1 TAF15 TBL3 RPL31 RPL18 BTG2 ELMO1 ZMAT2 STAT4 RNFT1 FBXO9 ENTREP3 GPR137B FOXN3 STRAP VMA21 PTGES ADCY7 PTGER4 RPS25 MBD2 DCAF5 SYNGR2 RBM39 GTF3C3 ARPP19 DUSP10 WDFY1 PRKAR1A RPL6 FMNL3 SNRPA1 MYH9 SYNCRIP ADGRE5 SETD5 DDOST ATXN2L JMJD1C NEMF ATP2B1 WIPF1 ARHGAP5 PDAP1 ZNFX1 CAND1 EIF3A RPS27A PPP1R2 RPN2 PSMD2 FTL HINT1 CERK OCIAD1 UBE2J2 POC5 LDB1 AVIL TARDBP RPL14 PSMA4 GCNT2 PHACTR4 ZNF598 IQGAP1 BRD9 FBXL5 BBX RPS3A PSMA6 POLR2A MTF2 ATE1 PFDN5 PUM2 DYNC1LI1 ZSWIM6 GALNT6 RIPK2 ST6GALNAC4 SLC25A3 COL7A1 MYC FLII S100A9 SEL1L HSP90AB1 APBB1IP RNF34 DAAM1 KDM3A NSA2 TERF2IP RPL34 PER1 CCM2 FMNL1 VIM NDUFA2 HSPA4 XBP1 TRAFD1 KRI1 HNRNPM GMFG MCL1 BZW1 ZBP1 CD28 FYRD1 SF1 TCERG1 PABPN1 NCOA2 EZR WDR33 POFUT2 NIPBL ARHGAP17 CWC22 PRP4K PTK6 RBM5 LCP2 SLBP CHD1L CCDC47 NXF1 NVL FXYD5 CYTH1 RPL23A CHIC2 NDUFS2 SNX10 SLC11A2 GNB4 DOCK10 SMNDC1 TOB2 EGR1 INPP4B GLMN AHCTF1 SIGIRR ENSA GPX1 ENDOD1 VCP NUB1 ZNF326 WNK1 R3HDM2 NR4A2 ETF1 ARAP2 PSAP STX12 CTNNB1 ANKRD11 ATAD2B CIRBP GGNBP2 EIF4E3 ELMO2 WDR70 RIOK3 GRIPAP1 KMT2E STAU1 CCDC186 TBX21 RMND5A KTN1 PRPF39 STARD3 RGS16 U2AF1 CELF1 TAF8 CLK1 USP15 HNRNPD PELI1 GMEB1 STAT1 PITPNB LSM6 CLIC5 PPIL2 USP1 GIT2 RDX CCDC59 NOLC1 EPC2 SRRT CNIH4 EEF1A1 ZNF217 SGMS1 BRD7 GPBP1 DAZAP2 MDM2 OTUD4 TUBA4A WDR1 HERC2 PHRF1 AKAP8L LARP7 ITPR1 PPP2R5C CDC42 USP8 E2F4 PNISR ARF6 CCDC66 SEC24B BTAF1 ROCK1 DDX3X UBE2H PCNP AAMP TUBGCP5 PRDX6 TMEM131 HTATSF1 MYO18A ELOVL5 RPL24 CLEC2D CLIP1 SLTM RPL36AL PRKCD DNPEP ATRX OAZ1 CTR9 NAMPT ITGA5 ZC3HAV1 TRIP11 NRDE2 UBB DBF4 GDI1 BCAS2 ITGA2B TLK2 NDUFB2 CLTC USP34 SOS1 OSBPL3 ELL RSBN1 TOPBP1 RRP12 SNRNP70 ASAP1 RNF7 RAB8B TDG PTP4A2 MAPK3 RHOH TNRC6A BCL3 DNASE1 RPS17 BAZ2A NRBP1 RPS6KB1 ASXL1 CLN3 SRGN TTC39C PAIP2 ABHD16A RPS12 AGO2 ARF1 NBR1 TUBB PHF20 RILPL2 GOLGA2 UBR1 SIRAL2 SMS CYSTM1 MAPRE1 SGK1 NRDC EIF5A AKAP8 INIP ZFAND6 ESCO1 PPP6R3 UBE4A HMGXB4 HERC3 DNAJC1 RPL15 NOL8 PTPN7 EDF1 ANP32E IL1B RGS2 KPNB1 CCT2 ERO1A CDC42SE2 RBM25 SAFB CALM2 CD7 CHD4 MANF SRSF1 LBR SOAT1 TET2 COPA EEF2 SMAP1 PPIG ZHX1 NR1D2 TOP2B VPS13A HNRNPA3 PNRC1 PPIB CDK2AP2 OFD1 SUMO2 RPIA MBD1 RGS18 SNRPN LLPH DDX5 GOLM1 PSPC1 RPL21 TAF1D PRF1 NAP1L1 ARIH1 BRD8 DMXL1 ST3GAL1 NCOR1 EIF3J RPLP0 VAV3 PRR14 SF3B2 PSMB4 UPP1 PPIA GPCPD1 SMAD7 NPAT CEP290 STK24 MCPH1 YPEL5 BRCA2 G3BP2 PIAS4 FAU CCAR1 ZNF236 PPP1CA ZBTB4 CNBP RNF138 SNRPD1 ATP1A1 RPL29 CACYBP CD81 RIC1 SLAMF1 RPS29 TRIP12 DHX36 SERF2 KLHDC3 GMIP GSPT1 ZRSR2 GADD45A RCSD1 CD5 STK38 ARID4B ARPC5L CDR2 HERC1 TAOK1 EP400 TRIB1 PSMB7 CD74 CSDE1 B2M ILF2 TMOD3 TOPORS CHMP2A GRK5 SUPT5H TPM4 PRKCH CLDND1 PLK3 GADD45B HIPK3 GNAS LAMTOR2 ACAP1 UBR3 KIN SLC38A1 DENND1C WTAP RPL26 CHCHD2 SRRM1 USO1 ARID4A IDH2 FEM1C DUSP26 CORO1A CDS2 TMEM129 USP47 TMED2 DDX23 SRSF10 RIPK3 FAR1 PKM TMEM107 GAB2 ZBTB11 CD69 RAB5A AKNA IWS1 GSK3B SMG1 TAF7 NONO SURF1 SRRM2 UBN1 RPS16 AHNAK RPS6KB2 TSPYL2 GNL1 KHDRBS3 RPS2 HNRNPU NSD1 LCK HMGCR RALGDS PAFAH1B1 RPS26 HSPH1 RBBP6 CALD1 COPB1 CMTM6 CCNT2 POLG MDN1 ITCH RPL10A RBPJ KMT2A RNF19A DDX24 PRPF3 SLMAP CCDC90B MCTP2 CD2 RFC1 SUMO1 SMARCC1 TCF25 MYLIP PFN1 TXLNG THBS1 PFDN2 DOCK11 TRIM33 PDCD6 CASP3 RASSF1 DOCK2 GGA2 SLCO4A1 USP36 CRTC2 CASC3 ABCF1 DYNC1I2 SON KLRD1 SP3 FAM107B HNRNPR ARPC3 STT3B RRBP1 UBTF CD37 PTBP3 MADD WDR26 RARA OSBPL8 BIRC6 RNPC3 CAB39 IRF1 DHX29 EEF1D SET SMARCE1 PPP4C ACSL1 GFOD1 HNRNPH1 GIMAP5 USP4 MDC1 AFTPH SYF2 PPP6C PTEN TACC1 DIS3 GTF3C1 TFDP1 DGKA PSMC5 THOC2 CALR RPL35 S1PR1 PIK3C2A SUGP1 RORA CD48 DKC1 BRD1 WSB1 CD82 SLA PPP1R16B PHC2 UBAP2L GRB2 ZC3H8 LPIN2 CD47 PTMS CTC1 ACTG1 FNBP4 VDAC2 MSH6 MED8 TGOLN2 MTDH KATNA1 FTH1 SIPA1 UPF2 GPS2 CYTIP SNX14 TBC1D1 PTPN11 ISYNA1 PPP2R2D MBNL1 CUL1 GAPVD1 OGT SMARCA2 PPDPF PFKP MORF4L1 PARP8 PPP1R12A TMSB4X CEP57 WDR37 SAMSN1 CEP295 NAPRT BAZ1A UBE2B REEP2 CEP135 RPL18A ABTB2 SDHC IDO1 CXXC1 SH3BGRL3 ARHGAP26 CRTAM KLF10 USP42 NIFK ASH1L CAPRIN1 MAP7D2 MCMBP CAPNS1 CXCR6 RBM34 EDC4 PSMB8 BAZ1B CHD6 SERTAD1 LAT BBIP1 NR1H2 SNX3 STAG1 FAM13B SYTL3 QRICH1 SYVN1 SNRPD2 RBM8A EMC6 RPL12 AP1B1 RPF1 HSP90B1 GOLGA4 CSRP1 RPL27A RPS3 VMP1 IER3IP1 RAP1B TPM2 SP100 DYNC1H1 SAFB2 DDX18 EIF2B5 CDK2 KRR1 TP53BP2 NAIP NCR3 IL27RA TAF11 TP53BP1 PDE4B NRBF2 TXNIP ZNF292 PDE4D MPHOSPH8 RASA1 U2SURP RPL32 PPP4R3A IST1 FOSL2 TPP2 TNFAIP8 VPS13C SF3B1 PRDM2 SPTBN1 RPL8 PPM1A TGFBR2 RUFY1 CWC25 REEP5 CTPS1 IRF2 DGKZ SF3A3 FUS RSRC2 CDC37L1 EIF4A2 CBLB KLF6 PAPOLA SIDT2 BAG3 PCF11 CDK9 ATAD5 DYNLT3 BDP1 RAPGEF6 TTC3 PAK1IP1 TSC22D4 FRYL HECA LRRFIP2 ITK SYNE1 EIF4G2 TIAL1 REPS1 IVNS1ABP WDR45B SPOCK2 HBM MYL9 PDE3B NTAN1 ZBTB16 BCCIP PUM3 IL6ST YTHDF2 DNAJC7 RPLP1 NECAP1 DDX42 INPP5F EIF3L GLG1 SCAF8 RPL3 RGS1 RAN TMBIM6 RPS9 RPS6KA1 RASA2 KIF5B PPP1CC SNX2 UBE2D3 CD53 PNPLA8 UGCG NACA2 HMGN1 G3BP1 HCFC2 RPS10 PREX1 PAPOLG GID8 XRN1 SRSF3 STX16 RPL39 RPL7 NR4A1 RPS14 SCYL3 GNG2 NSUN6 OS9 IKZF5 TM9SF3 ROCK2 TCEAL4 PDIA3 CD9 ARHGAP15 IL2RB USP9X MAP1LC3B SMCHD1 CCT8 IFNAR2 RASSF5 STK17B UHRF2 NUCKS1 ELAVL1 SERINC3 ATF4 CEBPG APAF1 KIF20B IFNGR1 TLE4 ARL4C SFT2D1 CD247 ITGA4 DNAJB2 RAC1 KAT7 RNMT CPSF6 ARG2 MFNG FOS SUCO CYLD PPP2R5E SLC20A1 PSMA1 ZBTB2 CAP1 CD63 RNH1 SNX5 TAF1 NCBP3 GNL3 GPBP1L1 PSME2 AP3S1 TRAF3IP3 PIK3R1 ANXA11 ARID5B SENP6 ISG15 FBL TACC3 PSMD13 PSIP1 CSPP1 SRP68 AEBP2 ANKRD13A RPL10 CALU RPAP2 LYST ISCU RAB12 NASP SEC62 NFKBIB BRD3 CREG1 ZNF622 OTUD5 SETD3 PTPN6 AFF4 TOMM20 PPP3CA RTN4 ENO1 BTG1 WAPL LAP3 UBL5 PIP4K2A SRPK1 WAC YTHDC2 IQGAP2 IPO7 NDUFS5 RPAP3 SNW1 RNF213 EIF3D DBNL MYO1F RFXANK NKTR SRP19 ELL2 EPAS1 RBM7 CCDC112 MED13L RABGGTB PRKCB CSRNP1 ANKRD17 RPS13 NSMAF RPL27 HNRNPF NDEL1 EDEM3 HES1 ATP2A2 STAG2 ITGB7 ZFP36L1 MAP3K2 JARID2 EEF1B2 SIPA1L1 RELA ZNF618 CRLF3 PRPF38B ZDHHC18 SPEN RBM18 FES MAP4K4 PCBP2 SMC3 NFKB2 SEC24C ARHGAP30 NUP153 RNF220 DENND4A SNRPG SLC12A9 DNAJB8 MAX RPS6 UTRN PRPF6 WBP2 UAP1 MTPAP DNAJC2 ANP32B EIF3H LITAF MAPK6 SNU13 SPCS2 RANBP2 RBM27 RPL37A RBM3 HNRNPA2B1 DDX52 SETX NCOA1 SNUPN STK4 EID1 ARF4 NUCLEOLIN KDM5B KRTDAP SMAP2 GIGYF2 CNOT1 ZFP91 NAA15 ALDOA PRRC2B WEE1 SLC37A3 ADA HDLBP SIN3A INPP5D USP48 GMNN PLA2G6 AGTPBP1 HYOU1 SATB1 CTSW EFR3A POLR3GL EIF4G3 TBC1D23 PPP4R2 DUSP2 WBP4 JADE2 LARP4B UBE3A S100A8 SBDS RPS23 CREBBP ARL6IP1 CDK17 POLE3 NCAPH2 BIN2 G0S2 IL7R ARHGDIB PTPRC RBM15 HSPD1 SUN1 SRP54 RPS4X GTF2F1 UBE2R2 SSB GSE1 YBX1 TSC22D3 FGL2 PRKRIP1 SAT1 SEPHS2 HNRNPC GATA3 FAM204A RACK1 CSK UNC119 VPS36 CTDSPL2 SNRNP200 GOSR2 EXOSC9 GTF2B RNF145 ESYT1 TNRC6B CAPZA2 RPL19 NOP56 SFPQ TAF10 DNAJC9 DEK YY1 DIAPH2 DNTTIP2 NUMA1 TAOK3 SYCP2 ARID1B ABCE1 PLP2 QSOX1 TNF PPP4R1 INO80 CCDC89 RPL4 SH3BP2 NFE2L1 UBA3 GPAT4 GRK6 FBXO32 BOD1L1 SECISBP2 UBE2Q2 GABARAP SLC40A1 ABI1 CD6 SAMD9L PAXBP1 BPTF PPP1R15A ARMCX3 UBR7 CCDC127 BUD31 TIMP2 EIF2S3 RANBP9 EXOC3 KMT5A KLC1 SORL1 HNRNPAB NOL7 SNRNP48 TAB2 ZFR CCNL2 UPF3B NPM1 NEDD9 PPP4R3B RASA3 BMAL1 EIF3K CD2AP ZMYND11 IMMT GNG11 RHOA CSF2RB UBAP1 SEC14L1 RAB1A ORAI2 PNN RPS18 LDHA HMGB1 IGF2R HSPA5 CITED2 AGFG1 CCDC43 XRCC1 RPS8 MED1 EOMES TSR3 UBE2D2 PLAUR NFX1 GUK1 TMEM43 CREM NAA16 PPP2R1A HSD17B8 SBNO1 CENPC FAM32A RBM17 MALT1 MAT2A PQBP1 BNIP3L TSHZ1 TERF2 CWF19L2 ELF1 SNX29 CNOT7 HDAC7 COQ10B FMR1 SUPT4H1 SMARCD2 KHDRBS1 TESC BTF3 CCND2 RABGEF1 TCEA1 PSME1 WRAP73 WBP11 TWF1 TGIF2 EVL CCDC69 TNIP1 VASP UPF1 SEC61G UBP1 SMC1A HSBP1 PEX16 NR3C1 LYN CDV3 INTS6L TSPAN14 PITPNM1 ID2 GSAP RNF38 UBR2 FCF1 PGAM1 CTDSP1 FOSB PRPF8 TXNDC9 PRKX TMEM87A HOOK3 EIF2A TUFM MAN1B1 CTNNBL1 CAPG GDI2 RSL1D1 NFE2L2 LGALS1 ATXN7L3B TMEM140 MPC2 MFN2 AHI1 SRPK2 CLK4 YWHAH ZNF281 ANXA2 ARHGAP9 PHF19 TMED10 EIF3E PARP1 ST13 DENND5A EIF3F PHIP BLTP3B MRPS18A EEF1G RBM6 RHEB DNAJC3 LAPTM5 PUM1 DNAJA2 SH2D3C SPN RPS19 NFKB1 ATG101 USP25 N4BP2 STX17 STIP1 CD44 EPM2AIP1 SETD2 KCNA3 NOP58 PNRC2 TSC22D2 PTPN22 MORC3 ZC3H13 HNRNPA1 NANS SEC24A PTPRE STRN3 NFKBIZ CDKN2D ASRGL1 FRG1 CLASRP DNM1L CD8A ARPC1A PIK3CD DSTN DUSP5 TNFRSF25 DHX38 FAS DOCK8 CTDNEP1 ANTXR2 PRPF40A STK17A CDK12 JAK1 UBE2L5 NUBP1 IPCEF1 MAP4 KDM1B MCM7 DPY30 RALGAPA2 NCKAP1L NUDT4 YEATS2 ACTR3 PCBP1 GCFC2 GIMAP8 CCDC88C FNBP1 RNF113A ZMYND8 ITM2B CREB1 ARL5C MACF1 PHF3 PPM1G OTULIN PITPNC1 CLCN7 SRSF11 PAF1 EIF3M PUF60 DDX21 STK10 FYN EIF4G1 METRNL BMS1 PPP2R5A LMNB1 OPA1 MAP3K8 TCOF1 SCAF11 ARID1A NME2 BLTP1 EIF4B EHD1 ZGPAT ROMO1 ATG9A TMF1 SRP72 SRPRA PBRM1 BCAP31 FFAR2 PAK2 CNN2 UBXN7 NUDCD3 ATP9B SLK PSMB9 CCPG1 RFTN1 YWHAB PTGDR RNF10 PLCG1 TPT1 SREBF2 CD68 SLCO3A1 PCM1 HNRNPL PRPF18 ABI3 PSMC1 NDFIP2 CHTOP LGALS9 DRAP1 JUN VEZF1 DYNLL2 ZNF354A EIF4A1 TOP1 RSF1 PAN3 NLRC5 CNOT2 RNF19B ESYT2 ATXN2 RPSA RSBN1L TMED5 NGDN SARNP CEP350 YPEL3 CDK13 ZRANB2 CDK5RAP2 USP7 ATP6V1G1 CREBZF SSR4 UCP2 DDX50 ARPC4 CTCF CBX3 MLLT10 ABRACL CNTRL ZNF831 GALNT1 UHMK1 TIPARP RPL28 ANKRD26 CDC5L MAN2A2 SEC63 MTSS1 ZFP36 PA2G4 BIRC2 ARHGAP25 VWF AZIN1 MRPL57 NEDD8 PDLIM1 ACIN1 GABARAPL2 IRAK2 RNF149 RAB2A CWC15 ATL2 EIF3I CALM3 PSMA5 GHITM MARK3 ZCCHC2 PDE7A TRANK1 RIF1 RPS7 RC3H1 SUGT1 CHD8 CD8B ADRM1 EIF3G CLPTM1L ZC3H11A NEXN SPTY2D1 CNOT10 TAGAP HELLS PSMD4 MYCBP2 DUSP1 ANKRD49 RPL5 MKRN1 ALOX5AP ITPR2 SMAD4 REST SMC4 LY6E KAT6B TNFAIP3 ACBD3 NIN MAF1 SEC23IP KDM7A RLF SEC16A ANP32A ATAD2 ACBD5 PRPF38A SPAG9 RPL13 RPL23 SMARCA4 ARHGEF3 SSR2 ACSL4 CTSH CCL5 DDX6 TMEM59 SUDS3 NT5C3A GNPTAB DHX9 TRMT13 BAP1 SND1 IL18R1 RBM26 TRAF1 DHX15 RPL30 TRIM69 PSME4 PPP2R2A EIF5 KRAS TAF3 YWHAZ PTCD3 ASCC3 METAP2 ANXA5 EHMT2 KPNA3 PSMD3 RPL22L1 MFN1 UBAP2 SLC16A13 PRRC2C LARP1 DDIT3 SDCBP MDM4 PLIN2 TLN1 LETM1 HECTD1 SPG7 KDELR2 MBD4 DDX39B SF3B6 TIGAR EPC1 SF3A1 SPCS3 DNAJC25 F11R EIF5B DIAPH1 TAX1BP1 USF1 ZBTB10 RPS24 IL18RAP HNRNPH3 CAPZB IFRD1 LSM14A ITGAE ATP1B3 CSNK1D RB1CC1 PDS5B CLTA TNIK THRAP3 ARHGEF6 HSPA1B PGK1 HNRNPDL TRA2B CCNI YTHDC1 TCP1 CFL1 ARID5A ZNF706 TCP11L2 PICALM RPL36 CAST RAB3GAP1 UBXN1 ZFAND5 SYTL2 LUC7L3 S100A4 SLC12A7 SH3GLB1 ODC1 LCP1 SNRPB2 RPL13A RAB27A RBM10 CCS AATF LTV1 MGA PABPC1 IPO5 PI4KB SLC25A6 SKIL RRP1B ITGAL CFAP36 RNF157 PMAIP1 TPM3 SMC6 BCLAF1 UBXN4 SEC31A EIF2S2 UBE2G1 SUPT6H DCUN1D5 UBE2K STK39 CCDC12 SERINC1 GIT1 ARHGEF1 ILF3 RPS15A GOLGB1 SRSF7 MFAP1 LFNG PTGES3 COTL1 NFATC2 RPL35A PPIL4 NCOA3 RELB MIER1 GPI TPD52 TRAM1 ZNF638 ARCN1 RUNX2 ANKRD12 DNMT1 CSF3R PDIA6 SLC38A2 ZNF148 NFKBID CDADC1 CYFIP2 EP300 RTN3 ZC3H15 ATF7IP FOXO1 PIP5K1A SLU7 HDGF SF3B3 MYL6 ZC3H7A WDR43 VPS8 MYO5A NCSTN HYPK SRSF6 PRKD3 SS18 FLNA GRAMD1A RERE SLC2A3 CXCR4 NAA10 CELF2 SEC11C DDIT4 HSPA9 BHLHE40 CENPU RPL37 GLYR1 EMC3 SQSTM1 STAT3 PSMB1 KANSL3 HAUS6 EMP3 AKAP9 B4GALT1 RNF4 DNAJC8 TMBIM4 KIF2A MAP3K5 SF3B5 SUZ12 TPR RBBP7 DICER1 KDM5A BST2 CCNG2 SRP14 TFCP2 CAPZA1 AKAP13 CANX MAP4K2
Column: CTM2-12-e689-s001.xlsx-9h_Tiger-Unnamed_1
Caption: Supporting Information  Click here for additional data file

Genes (20): FOXO1 ZEB2 YY1 SFPQ SMARCE1 ETS1 ARID4B ELF1 RORA TBX21 FOS SUB1 NCOR1 PLEK TCF25 BCLAF1 ZBTB38 FOXN3 MIER1 TSC22D3
Column: CTM2-12-e689-s001.xlsx-9i-Conserved_TF-target_pairs_SpeciesNumber_4_species_in_NK_cells
Caption: Supporting Information  Click here for additional data file

Genes (89): SAMHD1 NDUFA10 MYH9 DGKZ PUM1 FTH1 PSME2 PSME1 TMEM208 ARID4A NDUFA8 TPM3 PSMB2 PPP4C PPP1CA SSR4 ZEB2 SNW1 EIF3A UBE2G1 GHITM ABRACL PPP2R5C ANP32E OAZ1 UBXN1 GADD45A CCT5 KLF6 ARHGAP30 ELF1 GRB2 CLIC1 PPP4R3B MAT2B PPP1R12A SSR2 PPIG ILK NDFIP1 SFPQ SF1 LGALS1 HSP90B1 SMDT1 RAB10 IQGAP1 PTPRC ITGA4 CWC15 USP34 DKC1 SPCS2 FERMT3 PPM1G HDLBP TMEM87A HNRNPU SMAP2 MRPL51 SPCS1 SUB1 VIM HYOU1 FGL2 LCK ITGB1 RPL36 UBA52 SNRPA1 BRD1 MACF1 TLN1 RPL26 ILF2 FAM193B DNAJC1 RIGI EP300 PREX1 LMAN1 CALR PDIA3 EIF1B STK4 ATRX MTDH ASH1L ADGRG1
Column: CTM2-12-e689-s001.xlsx-9i-Unnamed_1
Caption: Supporting Information  Click here for additional data file

Genes (232): ZHX1 IRF8 SP1 NCOR1 ZNFX1 NR3C1 LYAR MXD4 YY1 RFXANK ZNF654 GPBP1L1 ZNF32 BAZ2A CEBPZ ZNF484 NFIC NFYB TCF25 NFE2L3 ZBTB10 ZNF277 THAP12 MEF2C AFF1 ZNF655 FOXP1 MYNN ZNF217 BCLAF1 CUX1 GCFC2 TCF4 MAX DMRTC2 STAT3 TP53 AFF4 IRF2 CDC5L HMBOX1 IRF1 IRF3 ATF4 ARID5A SETDB1 MIER1 ELF2 RERE ID3 SMARCE1 STAT4 CIZ1 ZNF274 SMAD5 STAT1 DNAJC1 ATF1 PLEK RBPJ ZBTB11 CNBP RELB NFATC1 ZNF236 CREB1 HIF1A ATF6 BATF PIAS4 TCFL5 PBRM1 RELA RCOR1 POU2F2 ZNF24 REST HHEX ZNF318 ARID2 GTF3A ZNF148 NFKB2 NR1H2 TOX4 KLF3 IRF7 MYSM1 NME2 CREBRF ZNF414 RLF JUNB CARHSP1 BBX ZNF518A LCOR STAT5A XPA ZNF407 L3MBTL3 HIVEP1 YBX3 SREBF2 NFATC3 MBD2 NFE2L1 BACH2 GPBP1 UBTF GTF2I ZNF800 YEATS4 PIAS1 REL ZNF326 PRDM2 ZNF263 YBX1 NFE2L2 MYC ZNF644 ZNF770 NCOA1 ZBTB1 ZNF567 CTCF ZNF280D ARID4B SPI1 SP3 USF2 PBX4 SETDB2 ARID4A JUN MGA HMGB2 ZBTB20 PAX5 ZNF865 MECP2 TERF1 KMT2C ZNF384 FOXJ3 HMGXB4 ZNF787 MBD1 NRF1 GABPB1 FOXN3 ZBTB6 ZNF296 TFDP2 ETS1 ZNF395 GLI4 KLF2 PHB1 KHSRP LRRFIP2 ZBTB7A ZBTB38 TSC22D4 ZNF511 THAP3 FOXN2 TSC22D3 CSDE1 ZNF207 HMGXB3 STAT2 JARID2 MBD4 ZBTB17 PBX2 ZFP36L1 ZNF512B SMAD2 JUND E4F1 MAZ MBD3 SUB1 THRA FOXO1 ZBED5 BCL6B LCORL MLLT10 ZNF624 SP100 PAXBP1 ZNF292 FOS HOPX IKZF5 MYBL2 SON TMF1 ZBTB25 ELF1 IKZF3 SRF IRF9 HBP1 SMARCC1 EBF1 DNAJC2 THAP7 MEF2A ARID5B SFPQ IKZF1 FLI1 ZEB2 ZBTB44 MLX ZEB1 ZBTB35 SMARCC2 AFF3 BCL11A THAP5 TFAM ATF6B XBP1 LRRFIP1 ZKSCAN1 THYN1 TTF1
Column: CTM2-12-e689-s007.xlsx-6a_Cat-Cat_B_cells_linkList_0_01
Caption: Supporting Information  Click here for additional data file

Genes (434): ZNF354B GCFC2 PAX5 ZNF783 TCF7 CAMTA1 HMBOX1 CUX1 REL FIZ1 PAXBP1 ZNF79 PURA JUNB NFYB STAT5B ZGPAT SP100 SATB1 TMF1 ZNF684 SFPQ ZNF710 ZBTB1 RREB1 ELF1 ZNF226 ZBTB21 TRPS1 KHSRP ZNF628 BAZ2A TOX4 PIAS4 STAT2 ZNF146 TADA2B ZNF184 GTF2I IRF5 MXI1 FOXK1 MECP2 ZNF582 CDC5L PMS1 ZNF507 GLMP ETS1 NFATC3 L3MBTL1 HIVEP3 GATA3 MAX ZFP82 MBD1 ARID3A TSC22D2 HHEX SOX4 ZNF8 HMGB2 ZNF770 GPBP1 RFX5 HMGXB4 ZNF200 AKNA ZNF596 PRDM2 AHCTF1 ZNF217 SP1 HMGB3 THAP6 USF2 TFCP2 TSC22D4 MEF2C NSD2 NFATC2 ZKSCAN1 RLF ZNF23 ZNF445 DMTF1 LCOR TCF3 PLEK ZNF511 RCOR3 BCL11A ZNF277 BACH1 ZNF689 SETDB1 TADA2A TET2 ATF4 SSRP1 TFAM FOXP1 ZNF692 ZNF329 IRF4 MTF1 SP4 PRDM4 THAP12 SPI1 KLF6 MYBL2 HMGA1 HBP1 ZBTB35 UBP1 YBX3 ZNF143 NFYC RELA GABPB1 FOXN2 MIS18BP1 ZNF296 ZNF518B MYNN ARID2 YEATS4 KLF3 ZNF354A ZBTB7A CENPT ZNF22 ZFP36L1 ETV6 TERF2 ATMIN LCORL ZNF76 HMG20A THYN1 HIVEP1 ZNF248 ZNFX1 RFX1 ZNF711 GATAD2B DNAJC1 NR2C1 FOXO1 ZNF133 CREB3 ZNF292 EBF1 NME2 ZNF615 PIAS3 FOXO3 ARID1B PHTF1 TP53 LYAR ZNF135 NR4A2 ZNF622 CTCF USF3 ATF6B ZEB1 ARID1A IRF1 CSDE1 XPA ZNF784 ZNF652 UBTF SETBP1 GMEB1 NFE2L3 CNBP ARID5B PPARD BHLHE40 ARID4A IKZF1 ADNP2 NRF1 ZBTB20 ZNF148 TCF12 ATF6 NFE2L2 ZBTB33 ZFHX2 TFB1M ZBTB2 POU2F2 POU2F1 MIER3 DNAJC2 ZBTB40 NFYA ZBED5 TCF25 ZNF414 ZBTB17 MYBL1 NFX1 ZNF567 KMT2C ELK4 RELB NCOA1 ZNF281 ZNF706 TFDP2 ZNF687 CAPN15 E4F1 ZNF677 ZFP64 DDIT3 MBD4 ZFP90 JDP2 ZNF41 PHB1 CCDC88A PRDM5 MTA2 AEBP2 ZNF358 ZNF579 ID3 GLI4 MGA AFF4 HINFP MIER1 CARHSP1 PBX2 NR2C2 LRRFIP2 KLF12 RCOR1 TAX1BP1 ZFP62 STAT1 YY1 ZNF354C ZFP36L2 HOPX ETV2 ZNF7 TBX19 KLF5 MLLT10 E2F2 ZNF75D STAT3 MYSM1 TOX ZNF777 ZNF609 PRDM1 NR1H2 EOMES GPBP1L1 ZNF326 ZFP1 MLX ZNF274 GABPB2 MEF2A ADNP SMARCC2 ZNF250 FOXM1 MTA1 ZBTB32 RUNX2 IRF3 SNAPC4 NFE2L1 ZNF280D ZNF407 FOS ZNF331 NCOR1 ZBTB4 MYC SETDB2 ZBTB38 THAP5 ZNF517 IRF2 BAZ2B VEZF1 RARA NR3C1 ZNF512B LTF ZNF280C ZSCAN31 HOMEZ TRERF1 GFI1 FLI1 ZNF175 E2F8 KLF11 ZNF789 ZBTB41 HSF1 ZNF621 DBP BLZF1 IKZF3 E2F4 SMARCC1 L3MBTL3 THAP1 CASZ1 ZNF236 E2F3 THAP4 ZNF394 ZNF318 ZNF311 MBD2 ZNF263 ZNF713 LRRFIP1 AFF3 CDIP1 NFXL1 TTF1 THAP7 PLAGL2 GZF1 CREBRF ZMIZ2 ATF2 TFAP4 SP110 VDR CBFB SP140 ZNF644 SP3 ZNF444 FOXJ3 ZBTB6 STAT4 SMARCAL1 ZNF362 RERE JARID2 CIZ1 ZNF646 SMAD5 RBPJ RBAK SMAD4 TCF4 SMARCE1 RUNX1 ZBTB24 ZBTB48 TERF1 NFKB2 ZNF335 ZNF384 REST ZNF740 CREB1 ZNF512 ZNF207 ZEB2 ZNF398 CAMTA2 ZNF654 ARID4B RFX7 NCOR2 ATF1 ZNF597 ZNF410 LHX6 GABPA ZNF518A SUB1 GATAD1 PPARG NFKB1 NFRKB HMGB1 HIF1A ZNF575 ZNF639 ZNF655 ZNF24 YBX2 BCLAF1 TSC22D1 WDHD1 NKRF ZFP37 NR2F6 CENPA ZNF653 ZNF606 SMAD2 JUND ZNF32 HIVEP2 THRA ZBTB11 ELF2 PIAS1 NFAT5 ZNF395 ZBTB44 NFIC GTF3A GATAD2A ZNF800 BBX RFXANK CEBPZ PBRM1 PIAS2 ZNF169 SLC2A4RG
Column: CTM2-12-e689-s007.xlsx-6b_Dog-Dog_B_cells_linkList_0_01
Caption: Supporting Information  Click here for additional data file

Genes (51): ETV6 ZNF318 MEF2C TFAM VEZF1 JUN BHLHE41 HMGXB4 PAX5 ZNF608 FOS RBPJ ZNF277 SUB1 CCDC88A DDIT3 SMAD5 PRDM2 SNAI1 HIVEP1 YBX3 FOXO1 THAP3 ARID5B FLI1 TFEB TERF1 ZEB2 PBRM1 HHEX RLF FOSB LYAR ATF3 MGA ZEB1 RUNX3 ZBTB11 PIAS1 NFE2L3 ZBTB32 NR4A2 DNAJC2 MBD4 BHLHE40 TFDP1 ZNF24 PLEK ZBTB38 ZNF148 ZNF143
Column: CTM2-12-e689-s007.xlsx-6c_Goat-Goat_B_cells_linkList_0_01
Caption: Supporting Information  Click here for additional data file

Genes (699): RNASEH2C EMP3 PDE4B SRP19 CD40 UXT FCHSD2 TANGO2 RAB31 CEP63 CCT2 RSL24D1 CD82 REV3L CKS2 BMP2K FKBP11 DHRS9 CHD8 HLTF NFE2L3 PWWP3A DUSP1 SLC4A1AP CCDC18 STRN3 SGO2 CLK4 PSMC4 ANXA1 NFKBIA CDK19 DYNLL2 RASGRP3 ROCK2 HCST CCNK MACO1 CXCR4 TNFRSF1B CDKN1B DNMT1 PFKP SMAP2 TPM4 H2AZ2 SETD5 TRAF5 BCAS3 PTPN2 CHD1L LYN ISG15 EIF4A2 RUFY3 TDRD7 SLC30A1 ACTB BRD8 INPP4A PHOSPHO2 DCAF1 ADGRG5 IPO5 LMNB1 HIVEP1 RECQL RDX USP40 TIMM50 NOM1 BTLA ENY2 PPIB CNOT6L MDH2 OSBPL8 B4GALT1 EIF3H LMO2 RPL36A TMPO VIRMA APLF RTF1 S100A10 RBM18 DARS1 CD86 ACSL5 UBE2H CXCL10 ZNHIT6 TIMP1 DENND5A RRM1 BHLHE40 TAF4B PSMA3 SLC2A3 C21orf91 CWC27 CALM2 TAOK3 ZC3HAV1 CDC16 AASDHPPT SPTLC2 TARS1 SWAP70 PRPF3 ATP6V1D ITGB1 WWP1 TERF1 PHAX MINK1 THADA CCDC186 ATP6V1H EMC2 ZEB2 DAAM1 UBFD1 PCGF5 RPRD2 NSUN2 CCNG1 SDAD1 SH3GLB1 SLC20A1 OAS1 CAMK2G NFKBIZ LCP1 TALDO1 NASP WDR33 RPS18 MACROH2A1 GOLIM4 HSPB8 GBP2 JUN MALT1 DNAJC2 PWP1 KIF16B PLXNC1 DDX18 PFDN1 ANKRD28 CCP110 FOSB SETX PLEK YWHAG ZNF318 RIT1 RPAP2 KPNA1 MED28 LGALS1 PIH1D1 SMARCAD1 SRSF9 TM2D1 MIF MRPL4 NAT10 MRPS11 NFKBID NOL10 CCSER2 CIB1 CKAP5 PDIA3 RAB18 TLK1 BANK1 DHDDS DDX55 SEC31A SENP7 KIAA0040 GPR183 WDR70 SNW1 CYTH1 CCT5 RGS1 SLF1 C2CD5 TTC3 ANAPC2 MGA SRPK1 MDN1 NSMCE2 MCM5 RPAP3 CAB39L SPPL2A NBR1 MYO9A NCOA7 RAP2C VPS13D FRA10AC1 GNL3 ATAD2 CST3 IFI6 PRDM2 WDR75 AKR1B1 UTP18 CSPP1 USP8 RLF PINX1 TEC NR4A2 PIKFYVE TUBA1B LARS1 VEZF1 RABGAP1 HSP90AA1 TRIB2 CCDC88A CEP57 SPCS3 OGDH MS4A1 BAG6 ARHGEF6 TOPBP1 PUM3 SSR4 CPNE3 FKBP3 ITGA4 ARPC5L PCM1 PDCD4 AKIRIN2 LACTB DBF4 MARS1 UHRF2 EIF3B TES BDP1 TLK2 MED14 RIGI LTB FH ZNF608 RRBP1 IFI30 EXOSC9 RRAGB DLG1 CKAP4 CEP164 CUL5 DKC1 TRAK2 RBM38 GLS GBF1 SNRPB2 FDPS DDIT3 MBD4 SMARCD1 HDLBP AHNAK WASHC4 CEP290 FAM76B HELLS HPF1 ACADVL NEB VPS13C SKIC3 NDUFS6 TCEANC2 FOXO1 BIN1 ATG14 PSMB7 ANP32E BCLAF3 TKT C1D CAPZA2 MTPN DDX27 TDRD3 MTCH2 RGS18 IFRD1 EMC7 GPATCH1 PABPC1 TREML2 FAM241B NME1 LMAN1 NOLC1 SEPTIN2 IFIT2 CCDC50 CDKAL1 ARCN1 MYH11 RFC1 AKR1A1 SUZ12 ST6GALNAC4 MRPS5 PHF20 HSPA5 LONRF1 ZMYM4 MDM2 PHF2 SUPT16H FCRLA SYNE1 OTUD4 JCHAIN NDUFB6 SUPT6H TMCC3 DERL3 IDI1 ACBD3 HSDL2 GPN3 HLA-DRA DNTTIP1 DNASE2 AHSA1 PARP1 DCTN2 FAM13B VPS26A DENND4A BRWD3 RNF19A ZC3H13 VIM SAMD9 FERMT3 CEP83 PHACTR1 CNOT1 EVI5 PDCD11 CEP70 HSPH1 PARP9 PDIA5 CSRP1 EEA1 COPS2 COBLL1 TET1 ME2 PTPN6 ZCCHC9 MAP4K4 IFT74 VAV1 CNDP2 TFAM PRPF6 BLK MPHOSPH9 NDUFS5 TXNIP IFIT3 MSH3 FKBP5 DDX52 PPP4R3B YBX3 NIFK NEBL RANBP1 BRCA2 UTP25 STAP1 ZDHHC20 CEP170 CETN3 CALM3 PAK1IP1 MAPDA ODR4 RRP1B SUB1 R3HDM2 CASP8AP2 SIRT2 TXNL1 DR1 PIM3 SYTL2 OPTN ASH1L ANKRD49 VRK2 GOLGA7 USP1 ESCO1 PRKAR2A ACTG1 ANXA3 TBL1XR1 RANBP9 LY86 GRAMD1A IVNS1ABP NCOA2 DTX3L EIF1AX CBLB NDUFA8 LRRK1 KIF20B FAF1 TM9SF3 CORO1A IFI35 MAPRE2 RANBP2 DIAPH1 RAB11FIP2 SLC35B2 ZMAT2 RICTOR ZBTB32 RNF214 EIF2A KYNU DEK ETV6 KIDINS220 FOS ATP2B1 PPIP5K2 ACSL3 S100A11 AHI1 EPB41 MGST3 R3HDM1 XPO1 UBR3 RIOK1 BTK RBPJ GPX1 CALR GMPS INO80 TOMM20 H1-3 SSR3 RC3H1 ARHGEF12 SNRNP200 HSPD1 FLI1 PRDX5 GADD45B SPATS2L SLC25A24 ZNF148 DIS3 USH1C PCF11 CRY2 RPL26L1 NARS1 CYP51A1 TFEB PAX5 DNAJC3 BIRC3 SNAI1 HDAC9 CWC25 PLAC8 ZNF277 EML4 MPHOSPH8 CUEDC2 HSP90AB1 PPWD1 GRK5 LAS1L VARS1 AQR DYNLRB1 CYBB PPME1 CHD6 DTNBP1 MOV10 MARF1 RUNX3 HADHA CAPN7 H1-4 PUDP BHLHE41 RPS20 PSMD7 CCPG1 ZBTB11 RAP1A SECISBP2 THAP3 ZFP36 MX1 HSP90B1 RABL6 RPS6KB1 TMEM156 TPX2 BLTP3B SCAPER MRE11 CD2AP SEC23IP LYST COTL1 SNRNP48 PRDX4 RNGTT EIF5B PDCD6IP TPD52 MPHOSPH10 PIK3AP1 MTSS1 PQBP1 STK16 COA1 CCDC43 AIFM1 GOLGA4 EXOC6 TOMM70 TRIM37 CTSS EPRS1 EIF4G1 ARPC1B CEP350 KMT5B ZNF143 WHAMM TMA16 ARID5B SPCS1 MLH1 SASH3 CHKA RB1 HMGCR CCDC66 APPBP2 LYAR CTDSPL2 SLC9B2 TTC17 RALGPS2 ACTR2 NDUFA1 GADD45A IMMT SMG6 NCF4 TUBGCP5 VDAC1 KRR1 CD74 WASL NDUFA12 VPS36 ESF1 CPAP RAB21 STAMBPL1 SNX13 DNAJC7 SAMHD1 THRAP3 CCDC91 NEMF ZEB1 PTBP3 HHEX ZFR PIK3CA ZNF24 BAG2 RACK1 TRNT1 TXNRD1 SYT8 HERC6 CRNKL1 FTH1 SLBP LRRCC1 PHF21A GRB2 SMAD5 ZMYM1 SAT1 LAP3 ATF3 SNX3 PAIP2 ALCAM RHOQ RNF135 SOD1 GLYR1 CANX NDUFS4 HERC4 HMGXB4 IFIT1 SEC61A1 IQGAP2 SYK NDFIP2 ARPC4 NDUFB2 PIAS1 WRN TPM2 MEF2C KRAS CDK5RAP2 ZBTB38 CEP162 SEL1L AP2S1 STX7 SAR1A HEATR3 TAF3 DNAH7 MTDH SLK ARAP2 GLIPR1 NSFL1C SMG1 MCL1 FSAF1 AP1G1 SYNCRIP SMC4 MYO1G BRD10 CD180 RMDN1 TFDP1 FGR TBC1D15 RTN4 APIP TCOF1 CLEC3B CCDC171 SRP54 CXXC5 CLIC1 PBRM1 NUGGC SH2D3C TRMT6 GTPBP4 MYO9B TGS1 RPLP0 PPIG
Column: CTM2-12-e689-s007.xlsx-6c_Goat-Unnamed_1
Caption: Supporting Information  Click here for additional data file

Genes (383): HMG20A MAF1 SOX13 CEBPZ NFE2 IRF2 ZEB2 ZFP64 ARID5A CENPX ZNF654 DNAJC2 ZBTB20 ZNF652 RFX5 ETS1 NFYB ZNF362 E2F5 NFKB1 NFAT5 IRF5 RARA CARHSP1 MBD2 ZNF207 ZNF180 NFYC MAFK SP4 SMAD3 FOSB BCL6 BAZ2A SSRP1 ZBTB26 MAFG USF2 CBFB ZNF688 SREBF2 PIAS4 GABPB1 ZNF574 TET2 MYNN ATF1 JUNB CUX1 BACH1 MIER1 MTF1 ZNF296 PLEK ZNF606 NFATC3 YEATS4 PIAS2 ZBED4 NR4A1 PURB ARNT SMAD4 NR3C1 THAP7 ZNF277 ZNF274 KLF6 NCOA1 AKNA ARID3A ZNF644 ARID5B MESP1 IRF1 ZBTB35 ARID2 IKZF1 KLF3 SFPQ TCF4 SMAD5 IKZF3 MYEF2 NFATC2 KLF4 FOXN3 PBRM1 STAT2 JUN CCDC88A FOXO1 FLI1 ZHX1 LYL1 TFB1M NCOR1 THAP3 BCLAF1 GTF3A ZGPAT TFEB HES1 ZBTB11 ZNF775 AHR TOX ZNF821 IRF8 SUB1 HMBOX1 SRF ZNF280C EGR1 ZNF22 NCOR2 CREBZF MLLT10 ZBTB40 ZNF32 BACH2 ATF3 SMARCC2 RBCK1 ZFAT HIF1A RERE ZHX3 ZNF831 ELK4 TERF1 MTA1 PLAGL2 ZNF182 PRDM15 NFATC1 ZNF341 CREM PRDM2 MEF2D ZBTB4 SMARCC1 CEBPG AFF3 HHEX MXI1 GLMP NRF1 AFF1 ETV6 FOXK2 FIZ1 FOXP1 ZBTB1 SETDB2 NFXL1 ARID4B NFRKB BATF JDP2 TCF25 HBP1 CLOCK ZBTB38 L3MBTL3 ZNF148 FOS RXRB SMAD9 ADNP BBX TBX21 MYC IRF7 FOXJ2 MTA3 GPBP1L1 TAX1BP1 TSC22D2 SP1 PHTF1 NFYA ZNF18 GATAD2B ZNF518A RBPJ AHCTF1 AIRE TMF1 DMTF1 ZNFX1 ZBTB16 ZNF398 AFF4 KLF2 ZNF770 MAX RFX1 PKNOX1 LRRFIP2 SMAD2 MNT KLF12 TSHZ1 ATF2 ZHX2 UBTF POU2F2 HMGB2 TTF1 ZNF710 ZNF281 MLXIP DNAJC1 ELK3 SMARCAL1 PRDM4 ZBTB24 MBD3 AEBP2 NFE2L1 THAP12 ZNF777 ZNF827 STAT6 CSDE1 RUNX2 CREBRF ZFP91 ZNF146 E2F3 MLX IRF9 MGA CREB3L2 ZKSCAN4 DEAF1 RUNX3 NFIA ZNF566 ID3 CREB1 ZBTB44 ZNF318 PIAS1 GABPB2 HES6 ATF6 ZNF212 REST CREB3 TCF7L2 PHB1 ZNF746 UBP1 NR6A1 NSD2 HIVEP1 BHLHE41 SETDB1 LCOR ZNF326 ZNF706 FOXP4 NFE2L2 VEZF1 POU2F1 MIDEAS PAX5 MEF2A ZFP36L1 ARID4A CTCF LRRFIP1 CNBP GPBP1 ZNF800 FOXN2 LYAR HMG20B TOX4 ZNF24 ZBTB10 MITF PURA ZBTB7B HIVEP2 ZBTB7A NR3C2 PATZ1 JUND GMEB2 YBX3 ATF4 PRDM1 MYSM1 ESRRA HMGXB3 ZNF609 TGIF1 YY1 NFIL3 ZNF445 LITAF USF1 RFX3 TFDP1 FOXK1 RCOR3 BCL11A ZNF608 GABPA TFDP2 IRF4 NR1H2 ZBTB2 NR2C2 CREBL2 IRF3 ZNF407 SOX5 ZNF511 TERF2 SMARCE1 MIER3 MECP2 ZEB1 STAT4 THAP1 CC2D1A ZXDC E2F2 ZBTB48 CARF STAT1 XPA ZNF76 SON FOXO3 ZNF655 ZFX ARID1B PBX4 RFX7 MXD4 ZNF771 TCF3 EBF1 KLF16 ZBTB45 LCORL MXD1 HOPX REL TCF19 ZNF664 ELF1 ZNF143 ZNF48 ETS2 MTA2 SREBF1 ZNF592 ZBTB32 BLZF1 KLF10 SPI1 ARID3B HMGA1 CAMTA2 CDIP1 NFKB2 STAT3 TP53 SP2 CDC5L KMT2C ZNF292 JARID2 ZBTB6 PAXBP1 IKZF5 MEF2C
Column: CTM2-12-e689-s007.xlsx-6d_Hamster-Hamster_B_cells_linkList_0_01
Caption: Supporting Information  Click here for additional data file

Genes (35): BCL11A LYAR ID2 MIS18BP1 HMGB2 PLEK HMGB1 CAMTA1 KLF10 HES1 PAX5 ZNF706 SPI1 POU2F2 YEATS4 YBX3 ID1 HMGA1 AFF3 MEF2C PHB1 TCF4 JUN XBP1 YBX1 SSRP1 HHEX ZBTB38 HOPX SPIB KLF4 EBF1 SUB1 IRF8 FOS
Column: CTM2-12-e689-s007.xlsx-6e_Human-Human_B_cells_linkList_0_01
Caption: Supporting Information  Click here for additional data file

Paper: PMC8800483 (part 6 of 12)
